Gene lists read by software from the paper's tables and supplementary files (Rummagene). Names were converted to human gene symbols, whatever the organism studied; row order is not kept.

Genes (366): BCL2L14, IKBKE, GJB2, CASP8, COL28A1, TRPM1, PARP3, NT5C3A, CADM1, ETS2, EPSTI1, NLRC5, PARP14, AIFM1, MROH7, TMEM125, CCDC159, RBM43, RASEF, HDHD3, TRIM38, GLIS3, XAF1, UNC93A, IRF6, IL15RA, ACP3, CDKN2AIP, NMI, FAM81A, JDP2, KLF5, PDCD1LG2, LAD1, RASGEF1A, MLKL, NDRG1, IFIH1, MAMDC2, STK4, DCK, PPP1R15A, CXADR, CDH12, TSPAN33, MAT2B, DDO, VANGL1, KHNYN, SLC39A2, DRAM1, ANXA10, SDSL, SH2D4A, FAS, UMAD1, TIMD4, SLC15A1, TSPAN1, SOCS6, TENT5C, RAP1GAP, CBLN3, RAB17, PPA1, OCLN, TC2N, FGF10, CCND3, CLIC1, TAP1, FAM107A, WWC1, FHIP1A, FUCA2, PRRG4, ANGPTL4, MARVELD2, TSTD1, STX11, XIAP, LRATD1, FKBP5, SAMD9, CALCOCO2, LURAP1L, DDX52, FAM167A, IFI35, IGF2BP2, ZNFX1, RICTOR, GPR31, GM2A, TNFSF15, JADE2, SNAPC1, IFI44L, AGXT2, ARL4D, ROBO3, NPDC1, LRRC1, SLC22A13, MCL1, BATF2, TAF4B, TBC1D2, TRIP10, SLC16A1, RTN1, DENND2D, OXSR1, SDS, EXOC3L4, CHMP5, CLYBL, SLC38A2, PTDSS1, ATXN3, PATJ, ARID5B, CASP7, TMEM205, ENTHD1, TGM2, CBLC, GHSR, DUSP2, CHEK2, UCK2, KLF6, STRC, RNF19B, SORL1, NFE2L3, TNFAIP8, LARS2, SLC25A33, IFIT3, DHRS12, CHDH, PGD, ATL3, UAP1, HOPX, ATP2C2, SLC22A4, ISG20, SLC15A3, KIAA0319L, SCLY, TDO2, ABCC5, IGSF5, CATSPER4, MORC3, AKAP7, UNC13C, STK17B, MEDAG, LXN, CLDN1, SLC25A27, NUAK2, TJP2, KIF1B, PNPLA2, MYCBP2, PNMT, MYH14, TSPAN13, BLVRB, FOSL2, IFI44, CLEC6A, SERTAD1, RCAN1, CHST2, NABP1, CTPS1, MTCL3, CDC40, RAB29, OSMR, COL9A3, RHBG, PSMB9, CDYL2, RNASEL, DBI, LIMK2, FUT4, SDC4, CGAS, ATP13A4, MYD88, FBXO40, GABARAPL1, NAMPT, TRAK2, EPAS1, CXCL10, ARHGEF5, SLC25A38, DUSP15, PHF11, SNAP91, MYZAP, OLFM3, SCIN, CNTN4, PSMB8, ZBTB16, ALAS1, PIK3C2A, FMN1, CA4, AASS, CLIP4, SCPEP1, HIP1R, RBKS, SLC25A30, ADRA2B, TJP3, RAB24, SACK1G, RIPK3, GRB7, IL31RA, LAYN, CMTR2, NOXA1, ACOT8, IRF1, TOX2, TPK1, SP140, SLC3A1, GDPGP1, GGCT, GLUL, LYSMD2, PLIN2, BHLHE41, SLC24A4, UBALD2, CDH1, OVOL2, DGKD, SH2D3A, VCPIP1, RNF39, FGD4, HAL, CSDC2, UPB1, LRP10, SMTN, ELF1, CMTM4, F11R, CA6, TRAFD1, BACE2, ERBB2, P2RY6, HTR2B, CLDN7, ZNF274, TRIB3, RPS6KA3, IFIT2, SQOR, STAT1, TNFSF10, LIFR, RTP4, TNK1, CTDSPL, TMEM106A, FAM13A, VWA7, ADAMTS3, RSAD2, SLC18A2, IL20RA, UBC, NIBAN1, ACSS1, CWF19L2, PROM2, ZNF608, C1R, TCEA3, SYNE2, PROB1, IFIT5, PIWIL4, DTX3L, LY6E, SYNRG, SEMA4B, ASL, B3GALNT1, SLC28A1, POLD3, TNFSF13B, PRSS8, PLEKHA7, IFI6, HS3ST1, CHMP4C, CFLAR, TMBIM1, PISD, IRS2, NHS, ARPC1B, PIBF1, ATAD1, NOSTRIN, GALNT12, PSMA2, WNT7B, CCN6, FOXP4, FBXO33, CUX1, GRN, CITED2, SPATS2L, AMOTL2, FGR, RNF128, RNF213, IL6ST, ZBP1, FOXS1, MAFK, CD274, ERBB3, SLC25A28, UGCG, PGK1, ISG15, PLCXD2, SP110, HIGD1A, MANBA, SLFN12, CMPK2, IL18BP, SGK1, MKRN2OS, GMPR, FXYD4, DUSP14, SLC35F3, MFGE8, SUSD6, PRIMA1, KCTD19, NUPR1, IRF3
Column: 40104_2025_1318_MOESM2_ESM.xlsx-S6-Unnamed_6

Genes (405): EFCAB6, PORCN, NAPSA, GLT8D2, STAR, TULP1, PMEL, NFAM1, GNA15, DNAH10, TMEM63C, SCUBE2, ZNF423, IGSF1, SLC66A1, LAMP5, APOE, ADA, SMO, UNC119, KIF26B, C1QTNF2, SPIN4, DTX1, GRID2IP, NPHS1, GPNMB, DPYSL4, LGI4, WASF3, GPRASP3, PROX2, CIBAR2, ZNF514, TGFBI, VSIG4, KCTD17, PGBD5, MKI67, FBXO41, FJX1, CBS, KIF5A, FRRS1L, NR1H3, INPP5A, FAM163A, OTOF, BMP7, CNTNAP1, FAM43B, DZIP1, GPR153, ANKRD24, LIMCH1, PRSS12, SFRP1, LURAP1, TMEM176B, RPRM, NDE1, CCNE2, MTA3, RIPOR3, SCRG1, ANO5, KCNAB2, TTYH2, COL4A6, RARB, CRABP1, FAM171B, NRK, CIB2, ALOX12B, JAKMIP2, CLEC11A, DAW1, SAMD11, SLC29A4, DAPK1, CASR, EGFL6, NGB, CHRNA3, IL11RA, STX1A, ASPM, IFT56, HCN1, CTXN1, FAM222A, ADCY5, COL26A1, GABRB2, IFT27, DYNC2H1, ATG10, RNF144A, GPR161, KY, CREG2, SYT11, GPR45, ANKRD13B, TREM2, ELANE, EDN3, TNR, PLPPR3, CROCC2, C1QTNF4, ZSCAN2, CPNE5, SMARCD3, CDC45, SH3RF3, IGLON5, ZNF391, CD68, ZNF300, NELL2, PFKM, ACRBP, SH3GL3, KRT5, BRINP2, IGFBP7, SYN2, PARD6G, CFAP157, FNDC4, PLA2G15, TMEM121B, CNTNAP5, RBBP8NL, FCGRT, GPC4, CHN2, SSC4D, RBP1, NPTXR, SCG5, MYRF, DBN1, CCDC28B, RNFT2, B3GLCT, CFAP70, SEMA3D, TMEM151B, TMEM132C, ZNF185, FLT3, TSPAN3, MEGF10, SALL2, SGTB, CD36, NUSAP1, GPC3, NTN1, SLC44A5, ADAMTS10, ADGRA2, PALD1, MMP11, PPFIA3, ATP6V1G2, MUSTN1, SIGLEC15, PIEZO2, PRND, SNCAIP, NRG2, ZNF84, SAMD14, FAM161A, RARG, CDC20, KAZN, CPT1C, ZNF428, SLC22A15, FUOM, BCAS4, PROKR2, ENHO, FLRT1, SOX12, MAST2, PRTFDC1, SOX7, TUB, KLK4, TRPM2, SPIRE1, GABRA1, TPBGL, ISYNA1, PLAG1, MMP2, WNT10A, RACGAP1, CRIPTO, FAM221B, ALDOC, STAC, BNC1, BGN, CSKMT, ABCC8, DMXL2, TGIF2, NCKAP5L, VASH1, KCP, NKD1, SEC14L3, CC2D2A, DAAM2, LMTK3, POU2AF3, MAPK15, PTK7, FAM81B, PLCD4, ABHD8, IGDCC4, SGCB, WNK4, MELTF, DNAH1, LRP3, ARHGAP33, AGAP2, ADAMTS15, SLC26A6, PRKAR1B, FMOD, GRIN2D, CCNF, NCAPG, EMILIN3, TNC, FAM227A, WNT16, KCNH2, C1QTNF1, ZNF569, CCND2, ROR2, PLEKHG5, PXDN, GRIK5, HRH1, PSD, CERS4, RHBDL3, MAP4K4, ARHGEF25, BUB1B, CERCAM, AHDC1, NEK2, PIF1, COL23A1, IGDCC3, ZBED8, PLXND1, HACD4, IGSF9, MRC2, BCO2, CCN4, PLD4, ASTN1, SPTBN4, PLXNA3, NHSL2, GPC6, CCDC80, LGI3, SV2A, SCN2B, RGS10, GAL3ST4, MSX2, MEX3B, SACS, PSD2, SYT2, OLFML3, OTOG, PIK3R2, KIF21B, ADAMTS7, TTYH3, TRPV2, RGL3, EZH2, RASSF2, NT5DC2, EDA, CHD5, SVOP, SPEF2, SPEG, PIANP, IKZF4, MMP17, SCN2A, FAM171A1, TMEM176A, BMP1, COPRS, EPDR1, HTRA1, ZNF362, NUMBL, TYRO3, ECM2, APCDD1, DPYSL3, ISLR2, CD300E, COL6A5, CELF4, TMEM98, FABP7, SANBR, CAPS, SCN4B, NECAB3, ADCY8, ADGRB2, CFAP46, SUSD5, PRRT2, DRP2, STMN1, SYK, ODAD1, CCNJL, FAM216B, CACNA1B, GAB3, RCOR2, CACNA1A, TMPRSS4, L1CAM, KIRREL2, PROSER3, TMEM119, CCL28, PTGFRN, FOLR2, IL17RD, GPR143, SFRP2, PLCD1, COL8A2, ARSI, MAP4K2, SBK1, TTC22, RNF175, KLHL33, SRPX, TLE2, SEPTIN3, PLTP, DBNDD1, TMEM212, PARPBP, COL21A1, RGS20, SCN8A, TMEM252, FAM131B, TNFRSF25, SEMA6C, PTN, TRERF1, SUFU, SDC1, TFAP2C, JPH4, CRIP3, TSPAN11, SLC16A2, SMTNL2, PRKRA, KCNE3, ALDH1A2, EFCC1, HOMER3, MDGA1, KIFC2, ZFPM1, KIF19, CERS1, WDR35, COL16A1, BACE1
Column: 40104_2025_1318_MOESM2_ESM.xlsx-S6-Unnamed_8

Genes (321): GPRIN3, ALOX5, PRRX2, C2CD2, LIX1L, CMTM3, DCPH1, TLCD5, EBF4, CNTNAP2, DLG4, CALHM2, CYGB, RCN3, MTCL2, RAB6B, NAT16, COQ10A, DSC3, FSCN1, SDK2, NKAIN1, DKKL1, ADGRB1, ZNF804B, PADI6, FRAS1, CFH, LHFPL2, APLP1, SCARA3, MEIS3, GLIPR2, MEX3A, DPY19L1, IL16, SIGLEC11, CD8B, GJC1, PLXNA1, GNAT1, TUBB, OLFML2B, PI16, CCDC136, ZNF618, RGS5, GRID1, CXXC5, CSF2RB, DGKE, SPRN, LOXL1, KLHL4, EFNB3, AGTR1, SEMA3F, ST6GALNAC2, SCN5A, OLFM2, SPEM1, PP2D1, ASRGL1, SNX7, SOBP, GAS7, POFUT4, NCAM2, SMPX, PTH1R, LRCH2, LAMB1, EPOR, CEP170, BMP2, MRAS, CACNA2D1, ZNF711, PLA2R1, TRIL, MAPK8IP1, VANGL2, TTL, C1QTNF6, FKBP10, SPON1, MMP24, RHOBTB1, NACAD, S1PR2, CAND2, EMILIN2, FOXL2, AHCYL2, MAGEE2, ADAMTS12, PLPPR5, SESN3, PTGER4, FOXE3, NRSN2, MBTPS1, PAPPA, SLC4A4, P3H4, ORAI3, PIK3R1, PGF, FCHO1, SUV39H2, MCF2, CHST10, ASTN2, EFNB2, CLIP3, ADM5, ICMT, PYGO1, GPR173, FEZ1, EFNA2, VCAN, ST3GAL2, KRT7, ST3GAL3, SLC35B4, HELLS, SLC6A1, HR, FBXL7, P2RX5, NLRP1, AMHR2, NRIP3, CTSC, WHRN, HOXA10, NEURL1B, USP28, TEAD2, LINGO1, JAM2, ADORA3, FAIM2, EFS, CMC2, NPR2, TRAM1L1, CDK2AP1, LMTK1, ZNF385D, TMEM200A, GRIK4, NOL4L, APOC2, SGO2, PREX2, CHST15, CDH4, NPR3, TRHDE, MDFI, CD5L, ISLR, ROR1, DLGAP1, CRABP2, CHRM2, EPHB1, LDB2, CLSTN3, IGF1, FSD1, IL33, UBE2E3, SCARF2, PRKAR2B, MPDZ, CHRD, ARHGEF40, LHFPL3, ANGPT1, CHPF, ADA2, PGAP4, AGPAT4, FYN, ANXA6, INPP4A, DST, NFATC4, NEU3, CACNA1G, UST, IGF2R, MFAP3L, ZNF318, MAP3K12, LRFN1, LOXL3, AXIN2, CLEC2L, LRRC55, SLC2A10, TLL1, PHF24, BRSK1, CNN2, CAP2, MMP23B, DNALI1, FNDC10, CERK, HK3, GRIK1, MRC1, SYNGAP1, ABI2, GPC1, EFEMP2, CHST14, PTPDC1, COXFA4L2, SLITRK4, PHF21B, POGLUT2, B3GNT9, HOXD3, RASGRP2, SAMD5, COL6A1, LEPR, TCF7, NAV1, NES, LAMA4, PTPRS, HEYL, GPX7, SMARCA1, ARMCX1, LDHA, OLFM1, FGF11, UGGT2, ECE2, MAGEL2, NRXN2, BNC2, HS3ST3A1, SHANK1, MPP2, MYH10, FSTL1, ZNF703, CEP85, PROS1, TCF4, ADAM19, PGM5, RECK, NCAM1, CLMP, SORCS2, APLNR, ADGRL3, MMD, COPZ2, NTN3, SVEP1, SPARC, GALNT13, SAPCD2, HOXA9, MAP1A, ATAT1, NSMF, FAT2, TSHZ3, LRRN3, PLD3, DENND2A, PURG, TMTC4, COLEC12, PLEKHH2, PLOD1, FLNC, PJA1, SRSF12, PLSCR4, CBX6, SGCE, CORO2B, COL6A2, GFRA2, ARHGEF17, SHD, CRTAP, CAMK2N2, SLC29A1, SERPINF1, LTBP1, USP2, NIM1K, PPP1R16B, CDH24, TENM3, NBEA, CSRP2, FBLN1, DNM1, LRRC4B, SLC9A5, PLCL1, PHETA2, PDP1, NDRG3, COL5A3, LYPD5, NMT2
Column: 40104_2025_1318_MOESM2_ESM.xlsx-S6-Unnamed_10

Genes (273): GAS2, STK32C, CRISPLD1, KGD4, MSH2, NYNRIN, ATP1B2, BCHE, SPAG6, VILL, CKAP2, ASPN, ADAM22, LPAR4, B4GALNT1, TMEM107, OSBPL6, PWWP3B, SLC40A1, DLGAP5, ABCC6, EOGT, PAK3, ATRNL1, ARK2C, IZUMO1, COL7A1, LCORL, KBTBD11, FMO2, FUT1, ABCA2, EDNRA, IGSF21, NDC80, CENPF, COL4A5, LRRC38, SPAG17, KCNQ3, IHH, TNNT1, NUDT7, PIMREG, PCDHB14, BPI, CFAP47, NANOS1, FBLN7, NTM, LRRC74B, PTCH2, EFHB, FBN3, DRC1, SEMA5B, CREB3L4, CIDEA, CCDC60, TRPA1, VASH2, ITGA8, DRC7, IQGAP2, SLITRK6, FITM2, ACADL, WDR86, TTC7A, SNAP25, TBC1D32, EXTL2, CFAP74, KIF20A, RAPGEFL1, ABAT, DNAI4, FAM177B, MOXD1, TMEM52, SPDEF, SETD7, CCDC171, TFF3, SERPINI1, CD109, FGFRL1, CA10, AK9, CCDC81, RWDD2A, CCDC180, PADI1, LUM, F3, OGN, PIRT, CENPE, DEUP1, KIAA2012, CRMP1, SAXO2, DACT1, OPRL1, RGS22, ZC4H2, METTL9, CXCL8, FAM133A, SLC2A13, KCNA6, NRXN3, HOMER1, CPE, ST6GALNAC3, LDLRAD3, ST8SIA4, ULK2, HIGD1B, TCAIM, SLC47A1, AK7, GPR75, DRC11, IGSF6, TNFRSF18, STEAP2, IL2RA, NRP1, RGS4, HRC, STK33, CDON, KLHL14, ELAVL2, KCNC3, LMNTD1, VMAC, RANBP17, SLC34A3, CERKL, KLK8, ABCD2, VAT1L, RET, TMEM213, PAQR7, CDK1, FREM3, STON1, PROC, FBN2, FGF21, EFHC1, DNAI1, FREM1, ADGRV1, TTC21A, COL11A1, LRRC17, OLFM4, PACRG, IL36R, COL24A1, CHODL, GFAP, NCS1, GALNT1, PAMR1, CHST11, GPCPD1, ODAD2, NLGN3, ABCG2, NALF1, KHDRBS3, SKIDA1, CFAP91, TIGD3, MUC4, CDH6, IFT80, ADAMTS9, ARHGEF19, SEZ6L, MPPED2, SKP2, TMEM26, ADAMTS20, GPR83, SLC25A15, SPAG5, TMEM237, CDHR4, COL15A1, CAPS2, MLF1, CNIH2, DTNA, PRR5L, GDNF, SLC28A3, SLC27A4, NME9, RAB9B, EPHA4, CA3, EPHB6, PTPRZ1, HSPB8, CAPN6, ALDH18A1, SLC26A3, CILK1, PLEKHG2, MAP1B, PRR15, FOXRED2, BEND6, DAGLA, TCN1, FNDC5, CD1E, TMEM37, DNAH2, SLC30A5, GREB1, DIAPH2, DNAH9, TOP2A, DEPDC1, DRC2, CTNS, GPR34, AR, ANTXR1, REEP1, SLC14A1, GLI1, CD4, FGD6, ADGB, SHISA7, PRPS2, DYDC2, MAP3K19, GDF6, PRSS16, SEMA3A, EMID1, ATP6V1B1, APOBEC4, VNN1, FN1, FRMD1, KLK7, CAB39L, ZBTB3, PLD5, KCTD1, B3GALT1, AMPH, FANCL, RCN1, CDH26, AKAP14, POP1, CDKL4, CCNB1, PROM1, KCNS2, KIF15, ZNF157
Column: 40104_2025_1318_MOESM2_ESM.xlsx-S6-Unnamed_12

Genes (198): EBI3, TGFB2, HSPB6, NRARP, MMP12, NTNG1, LPGAT1, GALNT17, PGR, WNT2, ZNF467, CPNE4, COL1A2, STUM, AFF2, TRAM2, SLC22A23, POLR3G, SAMD8, DSE, SKP1, RTN2, LRRTM1, EEF1A2, P2RY1, SLC7A6, TMEM59L, TAC3, NECTIN3, CD276, SSUH2, B4GALT1, NRXN1, MLLT11, DIO2, PADI4, DISP1, IRF4, ZC3H12D, GADD45G, SLITRK3, GXYLT2, EPHB3, PBX3, RAD18, SDC2, CASS4, COL5A2, FAM110B, CDH18, IBSP, ANGPTL2, THBS1, ENPEP, AGTR2, SERTM1, PDE11A, SPOCK1, CX3CR1, MAP7D3, DNAJB5, DPEP2, MOBP, MINAR2, GLO1, SEC23A, SMOC2, TMTC2, DIP2B, KDELR3, CNTFR, GRM8, NLN, ZFHX4, PTGFR, RAB39B, LFNG, NFE2L2, CDC25B, PEG10, GABRA4, MMP19, HOXD9, HSPA12A, THBS2, SLITRK2, MYCL, IL7R, REXO2, PPP2R2C, BRINP3, TMEM132B, CNTN1, MMP1, UNC5C, ATP10D, ANO10, RIMS1, GLT1D1, PKDCC, GPR18, WNT6, GCNT4, PLPPR4, DACT3, OXTR, PROCR, NTS, LRRC73, CR2, STRA6, ADAMTS4, HOXD11, SLC7A10, CNTNAP4, SH3KBP1, DNM3, LRTM2, GNG8, SRRM3, NLGN2, FGFR1, STMN2, PKNOX2, ROBO1, IL33R, PLOD2, TRABD2B, ARHGEF6, ADD2, CD209, FCER2, GHR, MAGED1, ANXA2, PRRX1, TRPV3, GRK3, HGF, PLAGL1, DCHS1, ITGA11, TNFRSF13C, SSTR2, GFRA1, HECTD2, LOX, ESR1, C1QTNF3, APLN, TCEAL9, ABCG1, DPEP3, DAB2, COL1A1, HOXD10, IGSF10, P2RY14, SHC2, CD79B, PLK2, MLEC, GABRB1, GNG4, CXCR6, ANO4, DDAH1, COL12A1, ZDHHC2, DNMT3B, FKBP14, SNAI2, PLXNC1, TGFB1, PLA1A, RASSF9, IGF2, PECAM1, TPST2, COL3A1, SLC1A4, REV3L, STRIP2, SLCO4C1, MSI1, PMEPA1, PCSK5, TACR3, SYT9, MMP16, PRMT8, SPTBN5, IKBIP, CELF2, EXT1, RASSF8, SLC17A9, ADAMTS14
Column: 40104_2025_1318_MOESM2_ESM.xlsx-S6-Unnamed_14

Genes (2261): HPS1, MROH5, CDC50B, SLC25A42, TAS1R2, SAXO6, TMEM181, ADRA1B, LCA5, MCTP1, TLE4, LAMB4, SFXN5, EPHX1, TEX2, DMAP1, RBM17, STMN4, DACT1, CXCL9, DHCR24, SOX1, AGBL1, NRXN1, MYLK, CEP57L1, NID1, ARFGEF1, SEMA5B, RET, PDE4D, CMIP, ZNF706, TMPRSS13, MYOZ3, MIS18A, C2CD5, CDK14, CCDC192, FAM131C, ABCA4, FAT3, LDLRAD3, KBTBD11, MSGN1, CNTN2, KRT1, DTNA, IKZF4, CCDC68, MEOX2, NCAM2, MTX2, PROS1, ZNF804A, RNF152, NPAS2, OTOF, SLC5A9, RCVRN, CHRNB4, THBS1, DNAJC11, PRG4, QKI, CELF2, SBF2, GCNT4, SORCS2, SRRM3, LYSMD1, TGFBR2, HMGCR, INTU, DDB2, ENPP6, BRF2, GABRR2, RPS24, BBS9, ABTB2, ELMO1, SEPTIN9, RGS10, PTPRS, RSU1, CHST11, RBM19, MITF, ZDHHC7, GLP2R, CSRP2, ALDH1B1, TAB2, PSTPIP2, RFC1, DMRT2, MAD2L1, HTRA1, DST, MAFB, DCHS2, PTGR3, NEDD4L, PKIG, DAAM1, FGD6, CDH9, VAV2, CCER1, MSRB3, NSUN6, ABCC9, TAFA4, ITIH4, ERAP1, PHLDA1, MMUT, RWDD3, MED10, ALX4, FAM193A, PIEZO2, PDE7A, ROBO2, NKX6-1, MRPL3, TEKT1, CDH5, PUS7, PCOLCE2, MUSTN1, EEPD1, CROCC2, TAPT1, NFKB1, TMTC2, RPH3A, PCMTD2, CORO2B, RHOB, SLC20A2, STPG2, SOBP, ANTXRL, RFTN1, ZNF507, EXTL3, SARDH, METTL14, HHIP, STEAP1, ZCCHC24, TMCC1, DNMT1, RORA, CAMK2A, MAPK9, SSBP3, COL26A1, CLDN11, LBH, SUGCT, CNTNAP5, OPCML, ERV3-1, TCFL5, AMOTL1, RABAC1, ARHGAP24, MECOM, GBX1, PTN, TSKU, TP63, CCNI2, PTPRD, CCDC14, FAM114A2, TMEM131, PDP1, ARSI, TG, CDK6, MALSU1, GASK1B, ZFP64, RAG2, EXT2, LINGO1, ERI3, PKN2, IGSF11, COL18A1, JDP2, TEX14, DOCK8, MRPL44, ROR2, KCNJ1, SNX9, RBPMS, STK33, RBM26, PFN2, ANKRD44, NELL2, FGF1, SORCS3, AKAP13, ADAMTS2, CDKN1C, RAP2C, LRATD1, LMO4, GNG11, TRMT9B, SHISA6, CWC27, S1PR3, GABRG1, TULP3, KIAA1217, ZSWIM2, ITGA8, PARM1, SDHAF4, IFNGR1, CCAR2, PRSS12, EGFLAM, ELP2, TIPE3, RGL1, PRMT3, RPL22L1, OSMR, UNC5B, ZFAND3, EIF2B2, ATP11A, NOX3, TTC7A, ADGRV1, CPB1, KRR1, SBSPON, KCNA2, RNF32, RND3, GNA14, GRIA2, HECTD4, FBP1, TMPRSS5, ATP8B4, WDR88, PHLPP1, ZFP36L2, KCNH2, ABCC8, SOX11, ZHX3, TRIM44, PTPN1, GPR12, MAP1B, C6, SMAD5, RABGAP1L, LRRC4B, ZWINT, ANKRD50, TRAF1, KLK5, DOK6, ALKBH3, DMD, TMTC3, UTP15, ZFAT, NUAK1, IL1R2, TUSC3, NEURL1, CPPED1, RGS6, RARB, CLIC5, NR1D2, NXPH1, TMEM186, GFRA1, GNG12, STX8, ZCCHC14, HNMT, AQP6, RASSF9, GNAL, SLC41A2, LIN9, CDS1, BFSP1, COLGALT2, TMEM247, DGKZ, BCKDHB, BARHL2, CSRP3, GPALPP1, DLGAP2, FRMD3, POLR2M, NDFIP1, KIF26A, SLC22A17, CEP162, CFAP58, HERC1, FAAP100, CPM, TXNDC8, FBXL17, NDUFS4, DENND2A, IFT81, SCML4, CDKN3, SCD5, MROH2A, ALDH1A2, RGCC, LRRC17, JCAD, DDX50, CALN1, PTBP2, MBD5, ANXA13, MSRA, PDE4DIP, CARTPT, ELF3, BNC1, BTBD3, BMP4, ZNF202, MRPS22, CACHD1, ITGB8, MAGOH, ADGRD1, NECTIN3, TLE3, CCNY, CFAP69, DLK1, ASB15, LRRC8D, HEG1, NR4A2, KRT2, NKD2, EML6, TMEM132B, MON1B, RNF150, POU3F1, DOK5, CD82, DAAM2, INIP, TRPC7, SNCAIP, TMEM163, EDN2, FANK1, BMP3, SLC34A2, TIAM2, BACH1, TNKS, NQO2, MAPRE2, WT1, CEMIP, PLEKHA7, ADAMTSL2, CYLC2, ADGRA1, SLC16A6, EXT1, FN1, CBLB, CCDC90B, PDE4B, PIK3R1, REXO2, SGCZ, BTBD10, CCDC190, GRK7, WASHC3, ATXN1, HAND2, NPR3, FIGN, RASSF2, EOGT, SLC12A2, KIF3B, NPY, CA6, CGNL1, IL1A, INTS10, TSHZ3, ASS1, CSTA, ARSJ, TBC1D23, KCNK3, ZC3H7A, FAT4, OTUD7A, CACNB2, GPCPD1, BFSP2, MGP, FOXO6, SPACA1, BMP2, ADAM7, SLC25A33, CNGA3, TTC27, GOLGA7, GATA5, ZDHHC17, SIGLECL1, KCNK12, SLC22A7, PPP1R17, CCL22, AHI1, TBX2, NFATC1, TSPYL5, PGPEP1L, LMX1A, GIMAP8, NR2E3, ARHGEF26, FAM181A, CNIH1, ZBTB2, AKR1D1, TRIQK, YJEFN3, FAM81B, AHDC1, CSF3R, AR, SASH1, ADGRE5, FGF9, VGLL4, NHSL1, AATF, DUSP10, ARRB1, TIMP3, FGD5, EYA2, ATPSCKMT, NES, CHRNA2, BRINP1, CNIH3, ODC1, IL17B, IGFBP5, CACNA2D2, BMPR1B, VTCN1, SNX20, PARD6G, GLI2, MEGF11, KCND3, PMPCA, PI15, HECW2, CDH13, USP45, ITFG1, PTCH1, DAZL, ADAMTSL3, UCHL5, MTNR1B, WWC2, PKIA, THSD7B, PARVA, APCDD1L, PCSK5, NKAIN2, GADD45G, SDK1, SRGAP1, CENPW, NDRG1, MGAT5, IGFBP3, HABP2, MAF, ARHGAP22, NRCAM, CKM, SPATA17, FAM20A, PLPP1, KCNK13, MYO3B, EFCC1, DDX1, DARS1, ZFX, NEURL3, FAM20B, LRCH1, TLR5, FGF8, ESYT3, LCN9, SH3GL3, ANKFN1, SCARF2, NUP62CL, TUB, MAPK4, DCN, VGLL3, VDAC3, CEP44, PGM1, BET1, TSHZ2, PHYHIPL, HMCN2, FAM222A, TMEM63C, KCNK2, TMEM74, SLC19A1, DCTD, PHEX, OSR1, OXR1, LTBP2, SNX18, CCDC141, DOCK9, TBC1D22A, BCAS3, HAO2, ARHGAP20, LAMA1, ANXA2, OLFM1, STARD9, PHC2, TBCK, ALDOB, PTPRZ1, IMMP2L, SFMBT2, MEPE, STAC, RBM24, MRPS27, SMC5, KLF9, DIPK1A, NAV3, SV2B, FAM178B, GUCY1A2, TBCA, PCDH18, ORC5, IRF8, ZNF157, KAZN, PPM1A, NTF3, TUT7, PLD5, GRPEL1, EMCN, GNAI3, SOSTDC1, AFAP1L2, PDLIM5, NXPE3, ANO1, CCNB2, TNIK, SLAIN1, JAZF1, TNFRSF19, CHRM4, ASIC2, CACNA1I, WDR59, EDN3, ANXA6, FBRSL1, SMAD1, NDNF, TWIST2, KHDRBS3, CYTH3, DEPDC1B, KDM8, HOPX, MAP3K7, LGALS8, CRISPLD1, ZNF366, PGM5, USP3, CACNB4, TSPAN12, NFKBIZ, ABCA12, ZNF438, TSPAN8, FRG1, DCAF5, TSC22D1, SIPA1L2, CNKSR3, CDCA2, TSPAN18, RGS2, SYNPO, PI4K2B, DNAH14, SLC2A13, VRK1, TPM1, BICD1, STRADA, GMPR, TUSC1, FAM171A1, RBBP5, TRIB1, DLX4, RAB3GAP2, KCNJ8, LHCGR, TTLL12, LOXHD1, COL1A2, BTG4, CCDC138, PLEKHO2, MYOT, MYOC, ACTC1, ADAM22, ARID2, LRRC70, CCDC174, MRPL23, TDP1, ARHGAP23, DKK2, UBE3B, TTC28, LRRC3B, SPRY1, KCNK9, TNFRSF11B, PPP2R2B, MBOAT1, PRP4K, CHGB, GFRAL, MED30, RBBP8, PROSER2, PMEPA1, DNAJC15, SEMA4D, ARHGAP42, RAP1GDS1, UNCX, CAMTA1, DPYSL3, CD2, ACTG1, LCOR, SH3BGRL2, POMGNT2, SLC19A3, FBXO32, FYRD1, TMEM106B, BRAP, ZNF469, SMYD3, PRR32, INPP4B, HAO1, ALK, TMPRSS3, EQTN, PTPRK, MIMS1, OGN, DNAJB6, ZNF827, MFSD2A, HMCN1, VCAN, RELN, FBXL14, RUNX1T1, CEP170, EDNRA, TIPARP, TMTC4, ESRRB, ZBED5, B4GALT3, SRP9, SNRPA1, ADAMTSL1, ADAMTS19, TASP1, GALNT18, AK8, LAPTM4A, IQCE, DGKI, MYT1, ONECUT3, SLC40A1, NKX1-1, ADAM12, AIG1, INSYN2A, RPL38, MAD1L1, SLC35F1, SPSB4, PRCC, TTC21B, PAK5, CCND1, DUT, DLEU7, SYT1, SIPA1L1, KLF7, SPATA18, ABCC4, C1QTNF3, FEM1C, PFDN4, KATNIP, GUCY1A1, TMEM132C, TAGLN, SCFD2, DRD5, SAXO1, LRRFIP2, RIOK2, SATB1, LRFN2, PPP3R2, TMEM263, PCDH12, RBM43, FOXE3, DNAJC13, TRABD2B, FAM110B, FAM107B, SEMA3C, RRM1, ARHGEF16, TCF21, SPRY2, AUTS2, HPSE, ATP8A1, TSPAN3, EGLN3, LRRN2, IL5RA, RCAN2, GJD3, RNLS, SLC16A7, GALNT3, HRCT1, ATG7, REEP5, NFU1, HMX1, RYR2, PKD2L2, COPS8, BICC1, SIGLEC15, CBY2, SEMA5A, PARD3, UPB1, PLAGL1, ZBTB7C, PCDH7, ENC1, RCN1, KCTD4, ACTR3B, IL22RA2, DYSF, F3, ARHGEF28, LZTS1, CNTN4, GPR15, LHFPL2, IRAK1BP1, CTBP2, SORL1, LHX4, UMPS, SLC4A3, SLCO6A1, PGAP1, FMNL2, TNS4, ZNF182, IL1RAPL2, ZFHX4, TFAP2C, ADNP, PTPRO, COL9A3, TBX5, LDLRAD4, LRP1, EIPR1, ETAA1, MXD1, IGFBP4, ACYP1, CACNA2D1, WFS1, HDAC9, ARHGEF7, VWA3B, SMOC2, ANO2, SMC3, ARFGAP2, PLPPR5, CYRIB, EGFL6, PHACTR3, SMOC1, STMND1, GNRH1, GLCCI1, IGF2R, SNCA, LAMB1, SP5, SUPT20H, HDGFL1, PCED1B, PRSS56, COL3A1, EFNA5, PLXNC1, CTXN3, DCUN1D1, UBE2U, SRC, C1QB, UNC13C, NTPCR, RAD51AP2, SRGAP3, CHMP7, STX16, NARS1, DRAM1, FAM204A, RBM22, TLN2, IGSF3, NOTCH1, POLE4, SMARCA1, PKNOX1, VLDLR, STK32C, SOX6, DISP1, PSAPL1, ST3GAL3, TSC22D2, TMEM217, LCORL, ZC3H3, TMSB10, ATP6V1B2, PHF7, RAB32, WNT11, OTULINL, SWAP70, LMO1, NDUFC2, ADAMTS17, MYH10, PARP8, DNMT3A, CYRIA, GRB10, EIF3M, MARCKS, AGTR2, NARS2, ACKR3, FRS2, FRMD7, DAP, SLC4A7, CFAP46, PRND, LAMA3, MAP3K1, POLR1F, GATA2, FOXF1, IQCJ, ZNF385D, KIF16B, ANK2, SEMA6D, ARHGEF6, PPM1H, MYH15, FAS, LPCAT2, EPHB3, WNT5B, ARHGAP31, RXFP2, CACNA2D3, LDOC1, FGF18, GRIK3, PIK3R6, LHFPL6, INHBA, CREG2, FAM89A, QTMAN, LRRTM3, SLC7A11, MOBP, SLC44A3, CALM1, GAS1, DES, USP8, SLC7A1, GRM8, BAMBI, SLC5A7, RTN4IP1, GALNT17, CSRP1, SMARCAD1, RAD18, SYNPR, LNX2, TOX, FIBIN, UVRAG, NSMAF, SNRPD1, MEIS1, CFAP161, MEIS2, TIAM1, BCL11A, GALR1, IYD, PHYKPL, PLCE1, XRCC5, WNT16, TNR, MKI67, ISYNA1, TMEM184C, SEZ6L, SPCS2, ICOS, GPD1L, OIT3, PLXNA4, GPC4, KIAA1328, PCP4, CCDC3, MAP3K8, PPP1R12B, CLN8, TNC, TTC29, RAB12, ATP1B1, DNAH6, MSX1, C1QTNF4, TMEM51, SEMA6A, WIF1, PLPP3, EML1, CPNE3, FNDC3A, CNTN6, IRAK3, TRPV1, SH2D2A, CCDC175, SMYD2, RHOU, UNC45B, ADAMTS5, ITGA6, CRPPA, PLEKHG7, LEPR, COL12A1, PSMA8, MMP17, MOXD1, ERICH6B, PAPPA, NAV2, FBXO38, GPAT3, MAFA, PLXNA2, PDSS2, SUFU, ARNT2, B3GLCT, STMN2, SKOR2, CAMK2N1, ZAR1, ITSN1, TNFRSF1B, GMDS, PRLHR, TRMT44, CD109, RYR1, TCF12, C1QTNF9, HMGCS1, COL6A5, SLC44A1, ICE1, MVK, ANTXR1, TTC14, NSUN3, MINDY4, DUSP23, MYL10, IRS1, LGALS1, BTLA, KLK13, BBS12, FNDC1, SYT16, XIRP2, HTRA3, ARMC2, BSPH1, TBX3, KCTD1, P2RY14, PCNX2, RD3, COL4A2, ATP6V0D1, PFKFB3, BCHE, KANK4, ACTBL2, DCDC1, RALGPS1, SMARCA2, MTUS2, DAB2IP, ARL4A, GRIN2B, CLMP, DEFB116, TCF20, IHH, TEK, AMBRA1, TXNL1, LDB2, TRPM6, FGF14, HS3ST2, MRM1, LYSMD4, PRR5L, NRXN3, ITM2B, BMP7, TENT4B, PRSS22, ASTN2, CHD1L, FOCAD, ZNF516, PLXDC2, PRR35, LRRC2, POU1F1, PAPSS1, WDR11, KAT6B, ABHD5, CRABP2, PRRX2, ITM2C, TMEM132D, MSX2, SYNE1, MTHFD1L, NTRK3, NXPH2, ZC3H12A, TSPAN9, PMP22, FBXW8, RSPO3, HORMAD2, CCDC172, SCUBE2, CCNA1, SLC24A3, LDAH, DNAH17, TNS1, DHX15, ZC2HC1C, IGSF5, HSBP1, WNT4, CPED1, ACD, APCDD1, LRRC74A, EMILIN2, COL5A1, DTX1, WNT5A, PRKCE, RAB20, HS6ST3, LNP1, DPP6, CTNNAL1, LARGE1, KIF23, DIAPH2, MAS1, CABLES1, RAD51B, FZD8, SLC5A12, DKK1, NAP1L5, CTDP1, PPFIA4, DCBLD2, GCFC2, CNTFR, CDKAL1, LRIG1, TAFA5, ZCCHC7, SCARB1, THBS2, CNDP1, ANO4, RTL6, GDF10, RPL29, PPARGC1A, RMND1, GNG2, CEMIP2, SLC25A26, TUBA8, AGR3, SFPQ, PACRGL, ZP4, CCN4, PTDSS1, FBXL22, ADAMTS20, RFX8, CHD9, RIPK4, TGOLN2, EIF2S3, HEYL, CDCA7L, USP6NL, FSCN1, FAM181B, NIPA1, PEPD, UBAP2, KCNA6, XKR7, CALCRL, SLC1A3, ADRA2C, FOXO3, PEF1, LAYN, XXYLT1, HRH1, CTLA4, TMEM45B, LGALSL, CTNND2, CPA3, CPA6, CETN1, FAM133B, SLC35B4, DCTN1, ENOX1, GALNT15, ITGB1, GPC6, SPARC, QDPR, TCP11, TMEM119, KCNG1, HK3, ETNK1, NPEPL1, KLHL29, ARMC1, FABP6, DDAH1, MAP3K15, KIAA1755, SULF2, NSD2, RIMS1, ADAMTS6, KLF14, LRP12, NRIP3, TRPM3, CNTN3, LRRN1, PTPN20, TAF4, PROK2, ADGRL2, AGXT2, AHSP, FHL1, ERCC4, FILIP1, NCALD, COL14A1, NTN1, RAMP3, NCAPD3, DLG1, XYLT1, SLC6A15, ZNF562, ERH, SLC2A2, ISOC1, COL25A1, BMP5, ATP1A1, GNE, THEMIS, EOMES, TBPL2, AUH, KCNMB2, MBNL1, ANXA3, GSX2, TMEM233, ANKK1, LRTM1, SLC6A1, ADGRA2, PEX5L, LOXL4, TMCC3, PITPNM3, IVL, KIAA0825, METTL4, FBXL7, MSL3, CHN1, ZNF423, NAPG, ETV4, ATIC, EFHD2, MEF2C, DDI1, DNAH7, VANGL1, GRIP2, SETD3, KIAA2012, FAM163A, PRDM5, SOX4, SCN5A, LTV1, SH3RF3, HIVEP3, PDZRN3, GPA33, KCNMA1, GALNTL6, BCAS1, KLK15, MDGA2, GJA1, RPAP3, SMG1, EBF2, CPXM2, TCERG1L, GRIA3, COL21A1, ANGPT4, LRFN5, TPGS2, AFAP1, NAALADL2, OTOS, RBMS3, ATP6V1G3, PPP3CA, EPYC, AQP1, MIIP, TNS3, EMX1, CDH7, ITGA1, LIMCH1, SPTLC1, IRX3, KIF5C, POU4F1, MICAL1, DCP1A, IFT22, PLSCR5, PDGFC, PENK, ASB6, RMDN2, SSUH2, MAP3K4, SLC26A5, MARK1, MED27, FGL2, MPHOSPH8, LAMA4, LRRC8B, SPATA6, PRRX1, CSGALNACT1, VEPH1, DPH6, CORIN, FHOD3, BAHCC1, CADPS, SLC39A10, PID1, NCOA7, TMEM71, ZRANB3, SLC14A2, RASL11B, UBXN2B, DISC1, NDRG4, CILP, LCLAT1, RCL1, CLK3, CEP63, SEPTIN10, GABRA4, FANCL, PTP4A1, TRIM32, KITLG, FBXO8, RPUSD4, LGALS2, KERA, TNRC18, ADGRA3, AKAP7, NYAP2, CLXN, SMUG1, UFM1, PIM1, SLC38A11, LINGO2, HMGA2, MTR, SULF1, S1PR1, SQOR, SLC9A9, PGR, IGSF9B, MFAP3L, LCP1, DERA, ST3GAL1, TRAK1, KCNE4, IRF2BP2, ITPR1, LYL1, VPS13A, XKR5, SAPCD1, BANF2, TCOF1, GCA, PBK, DNAJB9, GMNN, ADCY2, IL18R1, ARHGEF3, COLEC12, COL6A3, F2RL2, NAA20, CXXC4, SLC12A3, ALOX5AP, SEC61G, FBLN2, KCNQ1, PKNOX2, OXNAD1, USP46, AMACR, LPAR1, POSTN, KCNC4, SPOCK1, MAP7, SLA, LNX1, RMI2, EPB41L5, KCNQ3, SLITRK6, VWC2, HADH, VAV3, RGS9, RBMXL2, CEP126, LMCD1, INHBB, COMTD1, HIC1, POLR1A, PEX3, MSR1, ZNF341, CPNE4, TSPAN11, CFAP77, LYPLAL1, PAH, SPAG17, GRAP, NMT2, MCM6, AQP4, LAMP5, SCGB3A2, ZRANB2, B3GNT2, IL36R, MYSM1, RPL36A, CCBE1, LYPD1, FRMD6, EPGN, GTF3C1, TMX3, THBD, LMNTD1, OPALIN, PARP14, CRACR2A, ISLR, ART3, CDH23, ATOH8, SPOCK2, SHOX2, NOP58, FZD7, MXRA8, ZDHHC15, ALKAL2, FAM163B, GMPS, RAB38, LTBP1, SCP2D1, CAPS, DNAJC10, PPP4R2, CHCHD3, GPR39, MARF1, RNF19A, MREG, ARHGAP28, PREP, CDK15, PKDCC, RMP64, BGN, ST6GALNAC5, ANGPTL3, EPHA3, BHLHE22, TPBGL, NWD1, TSC2, SETBP1, IGFBP2, EBF1, LUM, FSHR, EIF4E3, STC1, IKZF2, EIF3H, TBX21, TASOR2, PEAR1, LACC1, NIPAL4, TARS1, RNF7, VTI1A, PRELID3A, SLC6A6, DNPEP, DYNC2LI1, MRPL19, SLC10A2, ETV3L, TRPC6, NPAS3, CCDC167, HIBADH, NHS, MNS1, BCL2L11, IMPG1, CAPZB, STX3, CD47, ITGB1BP1, EPHA4, CWC15, SEMA3A, CCN2, DACH1, AXIN2, CTTNBP2, COLEC11, PTPRU, SYK, CSRNP3, TRIM24, REP15, OXSM, SUSD5, WARS2, NT5E, JAG1, SLC26A3, UBE3D, ADRA1D, GNAI1, MAP4K4, NEMP2, LPGAT1, ERBIN, WDR17, CDV3, ZNF831, SLC38A9, NRK, ZNF365, GHRHR, MSH6, MDFIC, RTN4, MYO18B, PRDM16, TM4SF4, ATG4C, GBE1, SIL1, UBASH3B, RASGRF2, STIM2, DSCAM, ARHGAP15, CADM2, CD180, LHFPL1, IGFBP7, TGFB2, CPN2, TMEM26, PLCB4, RNF217, SLC18A1, SLC16A4, BBOX1, ATP8A2, ARHGAP6, GLT8D2, PCLO, CERS5, EDA2R, OLFM3, SLFNL1, ASCL2, SAP30L, CABP1, C1D, TGFBI, LRAT, CARD11, RORB, ADAMTS16, GALNT12, ABLIM1, RFK, CDIPT, TTC39C, NKD1, SPTBN5, ONECUT1, TEX10, ASIC4, LEF1, B3GALT2, OLFML1, PHETA1, BPI, HSPA4, AHR, EFNB2, PDGFA, METTL8, TMTC1, IL12B, DIO2, ACTR3, AMELX, RPS6KA4, SIX2, CPT1C, ZBTB40, ALDH9A1, ADCY8, CD99, IFNK, CD101, DAB2, SLC35B1, RGS3, KIF26B, TMEM161B, RXRG, GFRA2, LATS2, ARHGAP12, ATP10B, PROX1, DSN1, TAF9B, COMMD9, PELI1, TSEN15, EPCAM, LRIG3, LEKR1, WSCD1, COL8A1, SERPINA12, SGCD, FAP, SEC16B, FER1L6, TMC5, NXN, LYPD6B, FDX1, GDNF, PDGFRB, FSTL4, CREB5, SPRY4, PTPRR, SLC25A37, PDCL3, BRINP2, TRIOBP, GPR135, DNAJC1, DAPK1, EDAR, HRH2, INSC, CH25H, SCARA5, NSUN2, RHCG, DNAH1, GDAP1, UBR4, MEGF10, NANOS1, ARK2C, MLH3, CADM1, SLC24A2, ZMAT3, HLF, ITGB1BP2, SSPN, PTPDC1, EREG, SCIN, ANO3, ASB1, INSYN2B, RGS5, SCYL3, LPIN2, ADAR, ROR1, PPHLN1, FZD1, KANSL3, ARHGEF2, HPSE2, DCLK1, ECM2, PRICKLE2, WDR72, CSTF2T, KLF12, NTM, RSPO2, DOCK6, CD83, PRORP, YIPF4, CYFIP1, SVIL, PRSS55, NALF1, GALC, ACYP2, SALL1, DEFB125, RNF144A, ZNRF1, IL1RAP, TAF2, LAPTM5, ACBD3, DLC1, NAA11, SLC9A6, KCTD21, RASGRP1, RBFOX2, MCC, PWP1, NTRK2, SLC30A5, GP5, CARMIL1, DSE, P3H2, EVPL, PODN, LRRC15, CRACD, PIRT, SLC24A5, SETD4, NDFIP2, DNAJC19, ZHX2, KLHL30, DUSP29, RANBP3L, KCNJ6, GULP1, STX1B, LRP8, TRPC3, SAMD5, COL6A2, SMIM14, FGFR2, CDK5RAP2, LYPD5, SRSF6, PP2D1, CDH4, CCDC25, TACC1, EPHB1, SAMD13, SLC27A6, BNIP2, KCNU1, NUDT4, FA2H, CREB3L2, ETV1, CDH11, C1QL3, LRRC10, ZNF521, VPS13C, RFX4, SLC38A1, CMYA5, NUP35, PTGER3, SMTNL2, KCNE2, CAP2, ARHGAP10, ATG12, NUP93, RAB28, HS3ST3A1, PPFIA2, BEND3, RIOK1, PAX7, RAD23B, TMEM156, NEK6, EPS8, IGF1, THSD4, AVPR1A, RNF24, TPD52, ADCY5, DNAH11, SLC60A2, TBX18, GLIS1, CXCL14, STT3B, CTNNA3, ITGA11, TENT5C, ACOXL, SAXO2, ATPAF1, IQSEC1, PDE5A, TRMT5, MVB12B, CIBAR2, COL19A1, PAX1, CRYBG3, PGLYRP4, KCTD12, TMSB4X, MDFI, UMODL1, RAB27A, NME9, BUD13, TNFRSF8, ESD, ANK1, RUNX1, GATA6, NCAM1, FYN, PTPRN2, CXCL12, TNFSF8, COBL, SHISA3, THOC1, ELN, RUNX3, UMAD1, SREK1, TET2, PHTF1, KCNC1, NFATC2, HTR1F, SH3BP4, MCTP2, DERL1, APOB, RRM2, DNAAF11, LRRTM1, MEOX1, ANGPT1, BCAN, STXBP6, LRRN3, CYTL1, YWHAZ, ARL4C, KCNJ15, NOG, VGLL2, PARP4, CD74, TTC9, MCHR1, TRIL, LRRC72, LRRC66, LHPP, TAS2R1, TEAD1, NR2C1, USP13, TCF4, DPEP3, SKOR1, FOXP1, ABRAXAS2, ANGPT2, PRR5, MGAT4A, FAM228A, MRM3, GPR52, ARGLU1, WNT9A, RBP1, RIMS2, TENM4, FAM124B, TSPOAP1, TMEM117, STOML3, COP1, KY, SFRP1, MCFD2, OXTR, LRRC18, PDE3A, PHACTR1, RNF169, OSTN, SLC39A11, C9, MMP2, PPP1CB, PECAM1, FAM3C, ACAD9, MYT1L, KIF2B, PTPN14, CDC42EP3, EIF4G3, NEDD1, YTHDC2, MRPS23, TTC1, NOS2, SLC6A16, LIPI, PSMD6, DLGAP1, OTOGL, TMEM150C, FECH, CELF4, PTGER4, ZNF514, RHBDD1, PALM2AKAP2, CCM2L, TRIM42, RNASEH2B, CCDC73, GALNT14, CMPK1, CCDC42, ELL2, TRPC4, CHMP6, TRDMT1, STRADB, GABRB1, SYT9, GRIK4, UPK3A, RFLNA, BEAN1, COL13A1, ACER2, IGF2BP3, ISM1, FZD2, CHST8, KCTD3, STARD13, MYL3, SYT6, CDKL4, TBL1X, COL7A1, LYVE1, PPA1, MESD, KBTBD8, NCK2, CAPN2, INTS6, NME7, SENP6, MAP1A, FMN1, GPR55, KDM3B, NKX6-3, RAPGEF5, DNAJB12, TBL1XR1, HOXA10, ZNF146, NR3C1, OGDH, GPR63, SCN9A, BNC2, CTSO, DEPDC5, ATP23, RPL30, GAPVD1, FADD, GADL1, RCC2, CPQ, CAMK4, DRD2, NFIB, KDR, SDC2, FHIT, RAI14, CAMK1D, CHIC2, NLRP14, KIRREL3, ESR1, GAS7, AJAP1, ALKAL1, ACTL7B, GRAMD1B, MXRA5, SLX9, ADGRL4, UBE2H, NEBL, STAB2, NGF, KCNB1, BRD7, RYBP, C1QTNF2, MYRIP, ANKRD46, ZIC5, MUL1, TBC1D22B, CLDN14, GRIA1, TXN, FUCA2, MYH13, PLOD2, MROH2B, PTPRM, ADAMTS18, DTD1, AEBP2, DOCK10, ELK3, FABP2, SPEF2, PLAC1, NPVF, WWC3, CCDC102B, TNP1, TMEM135, CLDN20, SAMD3, SEPSECS, WWOX, MATN2, SLC30A8, MTX3, TMEM61, DDR2, MPHOSPH6, TNFRSF21, ANK3, MRAP2, PRKG2, GAB2, MSRB2, NRIP1, GPR88, PTPRE, SH2D4B, DIRAS2, GLCE, GINS3, LRBA, PABIR1, NRP2, UBE2QL1, WDR70, EPHA6, INTS12, MEX3B, GNA12, GPR161, SLX4IP, VASH1, TFG, CMPK2, SFRP2, NTRK1, SLC10A1, PAX8, ASPHD2, DMRTB1, SLC4A5, SERGEF, DLG2, CASP6, RGMB, PIGC, KCNQ5, RBPMS2, NRG1, SIAH2, ATXN7L3B, ETS1, CAVIN2, EDNRB, CIB4, DAB1, PLPBP, GRB14, TGM2, SDK2, PDE9A, KLF10, FOXL1, ADD2, FBN1, FLT1, ARHGAP32, PYGL, OLFM4
Column: 40104_2025_1318_MOESM2_ESM.xlsx-S9-Unnamed_15

Paper: PMC12784515 (part 3 of 7)
